Paper: PMC4277124
Gene lists read by software from the paper's tables and supplementary files (Rummagene). Names were converted to human gene symbols, whatever the organism studied; row order is not kept.

Column: dddt-9-127.nxml--Gene
Caption: Biosystems Inc., Grand Island, NY, USA. The sequences of primers sequences are listed in **Table 1**  Sequences of primers designed for real-time polymerase chain reaction analysisNrf2HO-1NQO1GCLMGSTA4MRP2MRP4P-gpOATP1A2OATP1B1GAPDH
Genes (8): ABCC4 NQO1 GCLM GSTA4 SLCO1B1 GAPDH HMOX1 SLCO1A2
